Paper: PMC8926403 (part 4 of 4)
Source: Rummagene, which extracts columns of genes from supplementary tables. Genes are given as human symbols even where the study used another organism, and not in the table's order.

Column: elife-74338-fig1-data3.xlsx-Hct116_Full_Enrichr_Output-Unnamed_78
Genes (32): PLXNB1, KRT16, TMEM198, TMEM151A, LRP1B, STK17B, NR4A1, FABP6, MXD4, NINL, STK25, APBB1, MXD1, NOXA1, FGF13, UCN2, IGF2, LFNG, SERPINA1, NUBPL, ATP8B3, SSC5D, INCA1, NOVA2, NEK6, BAIAP3, BMI1, PDE2A, ID2, GADD45B, MLLT11, IRAG1

Column: elife-74338-fig1-data3.xlsx-Hct116_Full_Enrichr_Output-Unnamed_79
Genes (32): GDF15, NUDT8, ZNF136, TINAGL1, ACBD4, AHNAK2, SAMD4A, CMTM1, GRIN2C, ZNF804A, SUSD2, PLXNB3, RHBDL3, CAV1, NEK6, SMAD7, PLXNB1, ABCD1, GNAQ, RP1L1, ZNF30, COL18A1, VANGL2, PARP10, PPP1R1B, SPIRE1, NR4A1, UCN2, SERINC2, MB, RAB15, SYNE1

Column: elife-74338-fig1-data3.xlsx-Hct116_Full_Enrichr_Output-Unnamed_80
Genes (33): GRIN2C, HLA-DRA, PCDH1, SPIRE1, SUSD2, RAET1E, NFKBIA, PIP5KL1, SMAD9, CDKN1A, HMGA2, SAMD4A, INCA1, DENND2B, NFIA, ZNF134, NUDT8, PLXNB1, NEK6, BCAR1, TCAP, RADIL, EGFL7, MKX, PDE2A, EEA1, HSPB8, MB, SLCO3A1, BAMBI, FOXJ1, SERINC2, FGF18

Column: elife-74338-fig1-data3.xlsx-Hct116_Full_Enrichr_Output-Unnamed_81
Genes (32): FBXL13, NTSR1, SELL, EPHX1, PIP5KL1, PRX, PPP1R1A, PLEKHA4, DHCR24, DLC1, CYP24A1, SERINC2, LRP11, STK25, MXD1, LPAR5, GRIN2C, ZNF254, SLC26A7, IZUMO4, MEX3B, PRSS22, INCA1, PLXNB1, AKAP12, PDE2A, LYPD6B, KCNIP3, LCN2, RASSF8, BCAR1, ACADVL

Column: elife-74338-fig1-data3.xlsx-Hct116_Full_Enrichr_Output-Unnamed_82
Genes (27): MYBPH, KRT20, SSTR5, IQCJ-SCHIP1, ZNF136, TINAGL1, LCN2, FGF19, CSRNP1, FZD9, SLC4A7, BCAR1, P4HA3, AHNAK2, FMO4, PLXNB1, NAT1, GRIN2C, PDE2A, KRT16, BAIAP3, DLC1, TNFSF9, PRX, FLOT1, ZNF860, RAB15

Column: elife-74338-fig1-data3.xlsx-Hct116_Full_Enrichr_Output-Unnamed_83
Genes (28): CLDN15, ZNF134, PDE2A, TCAP, LINGO1, ESF1, SCN2A, PLXDC1, PPP1R1B, PRSS33, FLOT1, PLXNB1, IRAG1, CAPS, FOSB, PMEPA1, SLC2A6, SELL, BHLHE41, SULT1C2, COL7A1, RASSF8, NAT1, MEX3B, BAIAP3, GNAQ, FOXJ1, GAL3ST1

Column: elife-74338-fig1-data3.xlsx-Hct116_Full_Enrichr_Output-Unnamed_84
Genes (26): FABP6, TNFSF9, GRIN2C, CMTM1, P4HA3, ZNF254, HLA-DRB1, TMEM117, MEGF9, PMEPA1, EGR1, PPP1R1B, NUDT8, RND3, LHX4, SSC5D, PLXNB1, HNF4G, ADSS1, CTSH, SAMD4A, MLLT11, TUBA1A, ACER2, TRPV6, YJEFN3

Column: elife-74338-fig1-data3.xlsx-Hct116_Full_Enrichr_Output-Unnamed_85
Genes (25): P4HA3, CSRNP1, CD22, TMCC2, CUEDC1, AMOTL2, FBXL13, DLC1, BCAR1, CTSH, PDE4B, ZNF44, ZNF214, TLL1, SP5, GNAQ, BBC3, PTPRN2, SCARF1, MEX3B, RASGRF1, DCLK1, GRIN2C, CYP1A1, PARP10

Column: elife-74338-fig1-data3.xlsx-Hct116_Full_Enrichr_Output-Unnamed_86
Genes (22): LFNG, BCAR1, KLK11, NOXA1, EGFL7, ITGB2, EGR3, TMCC2, SCARF1, NUDT8, TFCP2L1, PLXNB1, RADIL, SERINC2, FGF13, MXD1, ARHGAP24, TCEA3, FBXL8, RAPGEF3, FBXL13, BHLHE41

Column: elife-74338-fig1-data3.xlsx-Hct116_Full_Enrichr_Output-Unnamed_87
Genes (21): BAIAP3, DYSF, COL7A1, FHAD1, CD22, BCL11A, EGFL7, DOCK6, MDGA1, PLCH2, GLI1, PPP2R5A, SP5, KRT80, HNF4G, CORO6, CNTNAP2, IZUMO4, RP1L1, KRT16, LHX4

Column: elife-74338-fig1-data3.xlsx-Hct116_Full_Enrichr_Output-Unnamed_88
Genes (22): ASB1, MXD4, PPP1R1B, MEX3B, TNFAIP2, CYP24A1, NOXA1, PHTF2, CAV1, SP5, COL18A1, IL17RE, ZNF44, MKX, SLC2A9, LRP11, BMI1, TNXB, TFEB, PLXNB1, IZUMO4, UCN2

Column: elife-74338-fig1-data3.xlsx-Hct116_Full_Enrichr_Output-Unnamed_89
Genes (19): LHX4, SSTR5, TINAGL1, IRAG1, TMEM151A, TFCP2L1, TFEB, CYP1A1, PBX3, ADAMTSL4, PLXNB1, LYRM1, EIF4E3, MXD4, DMBX1, LMTK1, GLRX2, NUDT8, NLRC5

Column: elife-74338-fig1-data3.xlsx-Hct116_Full_Enrichr_Output-Unnamed_90
Genes (17): SSTR5, CORO6, CXCR4, GLI1, COL18A1, IGF2, LYL1, MB, SCN2A, DUSP19, F3, LHX4, DLC1, CLDN15, YBX2, PPFIBP1, ANKRD33B

Column: elife-74338-fig1-data3.xlsx-Hct116_Full_Enrichr_Output-Unnamed_91
Genes (15): ANKRD33B, BDH2, ZNF888, SERINC2, LAMC2, DOC2A, PRICKLE1, NOXA1, ADSS1, CLDN15, CNGA1, DMBX1, LRG1, CORO2B, TNFRSF13C

Column: elife-74338-fig1-data3.xlsx-Hct116_Full_Enrichr_Output-Unnamed_92
Genes (15): COL7A1, LYL1, ZNF525, PRSS22, HK2, MXD4, RASIP1, TRERF1, SLC7A8, PPP1R1B, ADSS1, CUEDC1, RNPEPL1, FLT3, BCAR1

Column: elife-74338-fig1-data3.xlsx-Hct116_Full_Enrichr_Output-Unnamed_93
Genes (15): DOC2A, TEAD2, CUEDC1, LFNG, SP5, ASPH, SCML1, RERG, IGF2R, RASGRF1, FSTL3, PPP1R1B, RAPGEF3, CAPS, IKBIP

Column: elife-74338-fig1-data3.xlsx-Hct116_Full_Enrichr_Output-Unnamed_94
Genes (14): FHL1, ZNF888, SMAD7, KRT80, DACT1, LCN2, PLXNB1, CHST6, BEGAIN, RAPGEF3, KCNC4, ATP6V1B2, FHAD1, DMBX1

Column: elife-74338-fig1-data3.xlsx-Hct116_Full_Enrichr_Output-Unnamed_95
Genes (14): TNXB, KLF7, PLXNB3, KRT80, ABLIM2, TGIF1, TUBA1A, GLI4, LHX4, ZNF525, PPARG, SECTM1, SLC13A4, FHL1

Column: elife-74338-fig1-data3.xlsx-Hct116_Full_Enrichr_Output-Unnamed_96
Genes (13): NR4A1, TEAD2, N4BP2L1, EEIG1, GPC1, KLF10, MFGE8, TNXB, TNFSF9, DYSF, CASP10, ITGA2, NLRC5

Column: elife-74338-fig1-data3.xlsx-Hct116_Full_Enrichr_Output-Unnamed_97
Genes (13): MICALL1, IRAG1, NLRC5, IL18, TNFRSF13C, GCOM1, HEG1, UCN2, PIGZ, CXCR4, SLCO3A1, TGIF1, MAP4K1

Column: elife-74338-fig1-data3.xlsx-Hct116_Full_Enrichr_Output-Unnamed_98
Genes (11): EPS8L2, FOS, PHYHIP, KLF10, NOVA2, LMTK1, PRSS22, CXCR4, TFEB, DYNC1I2, MB

Column: elife-74338-fig1-data3.xlsx-Hct116_Full_Enrichr_Output-Unnamed_99
Genes (12): FMN1, GNAQ, NRG1, FRRS1, SLC2A6, FOXL1, KRT222, ANKRD2, RASIP1, S1PR5, PHYHIP, TESC

Column: elife-74338-fig1-data3.xlsx-Hct116_Full_Enrichr_Output-Unnamed_100
Genes (11): FSTL3, FOS, GAB2, CCDC68, PLEKHG2, SPIRE1, ZHX1, PHEX, HES2, RASIP1, YBX2

Column: elife-74338-fig1-data3.xlsx-Hct116_Full_Enrichr_Output-Unnamed_101
Genes (11): FSTL3, SYK, BEGAIN, KLF15, KCNIP3, SOBP, BBC3, ATL1, LYNX1, TMC5, FOXL1

Column: elife-74338-fig1-data3.xlsx-Hct116_Full_Enrichr_Output-Unnamed_102
Genes (11): SLC13A4, OPLAH, SERPINA5, SUSD2, FAAH2, CCDC69, GAL, UPK3B, ABLIM2, BEGAIN, GLRX2

Column: elife-74338-fig1-data3.xlsx-Hct116_Full_Enrichr_Output-Unnamed_103
Genes (11): AHNAK2, GAA, SMC1B, DUSP6, SMPD3, TANK, ABLIM2, NR5A2, SIPA1L3, ZHX1, RAB26

Column: elife-74338-fig1-data3.xlsx-Hct116_Full_Enrichr_Output-Unnamed_104
Genes (11): HDAC9, ARAP2, KLF15, RAB26, LFNG, PCSK5, DDTL, PAX9, BDH2, CLDN15, GPC1

Column: elife-74338-fig1-data3.xlsx-Hct116_Full_Enrichr_Output-Unnamed_105
Genes (9): NTN1, GPC1, GLI4, NR5A2, BBC3, MYBPH, DCT, MICALL1, ZNF239

Column: elife-74338-fig1-data3.xlsx-Hct116_Full_Enrichr_Output-Unnamed_106
Genes (11): MICALL1, WNT7A, SLC7A8, PPARG, LFNG, PAX9, SPATC1, ZNF280C, USP18, ABHD14A, EPS8L2

Column: elife-74338-fig1-data3.xlsx-Hct116_Full_Enrichr_Output-Unnamed_107
Genes (10): MET, EEIG1, KRT32, ASPH, CDHR3, ZNF516, PRX, S1PR5, EPS8L2, PRSS33

Column: elife-74338-fig1-data3.xlsx-Hct116_Full_Enrichr_Output-Unnamed_108
Genes (10): FLOT1, AXIN2, RNASEL, S1PR5, VAMP1, PALLD, NT5E, ZNF239, HES2, TBX3

Column: elife-74338-fig1-data3.xlsx-Hct116_Full_Enrichr_Output-Unnamed_109
Genes (10): CHST4, KLK11, KCNIP3, TMC5, MFGE8, UPP1, ZNF117, SH3BGRL, FOXC1, SH2B3

Column: elife-74338-fig1-data3.xlsx-Hct116_Full_Enrichr_Output-Unnamed_110
Genes (10): BAIAP3, PIGH, SGK1, HES2, SUSD2, PPARG, ZNF488, SATB2, CLMP, SMC1B

Column: elife-74338-fig1-data3.xlsx-Hct116_Full_Enrichr_Output-Unnamed_111
Genes (11): ITGA9, GNG4, HDAC9, LYNX1, AHNAK2, SSTR5, GAS6, KCNIP3, RAPGEF3, ABCD1, LYRM1

Column: elife-74338-fig1-data3.xlsx-Hct116_Full_Enrichr_Output-Unnamed_112
Genes (11): GCOM1, EGFL7, BMAL2, SUSD2, BIRC3, FOXC1, MYBPH, LYNX1, KRT19, ARL4C, SPP1

Column: elife-74338-fig1-data3.xlsx-Hct116_Full_Enrichr_Output-Unnamed_113
Genes (11): KANK1, EGFL7, ZFP14, F8, KRT81, SATB2, DLC1, AHNAK2, TMT1B, CAMK1D, WNT7A

Column: elife-74338-fig1-data3.xlsx-Hct116_Full_Enrichr_Output-Unnamed_114
Genes (11): MYBPH, HDAC9, NRIP1, PLLP, BCO2, DYNC1I2, ZEB1, SLC47A1, COL7A1, PRSS33, IZUMO4

Column: elife-74338-fig1-data3.xlsx-Hct116_Full_Enrichr_Output-Unnamed_115
Genes (11): WNT7A, TNXB, APBB1, GAA, TCAP, TBX3, ITGA2, CLDN15, SAMD9, BMAL2, FNIP2

Column: elife-74338-fig1-data3.xlsx-Hct116_Full_Enrichr_Output-Unnamed_116
Genes (11): KLK11, CRYM, PRSS33, ATL1, BCAR1, GAA, PDE4D, DCT, TMEM74, SASH1, ZFP14

Column: elife-74338-fig1-data3.xlsx-Hct116_Full_Enrichr_Output-Unnamed_117
Genes (10): SYNPO2, SPP1, ADSS1, TBX3, LYRM1, GK, TFEB, SLC39A11, KRT86, FNIP2

Column: elife-74338-fig1-data3.xlsx-Hct116_Full_Enrichr_Output-Unnamed_118
Genes (10): NRG1, ZNF860, KLK11, CCDC69, DUSP28, MYO10, KRT19, B3GNT3, PRAME, MALT1

Column: elife-74338-fig1-data3.xlsx-Hct116_Full_Enrichr_Output-Unnamed_119
Genes (10): SGK1, WNT9A, APBB1, LYRM1, ABHD14A, COL7A1, AKAP7, RASIP1, SORT1, SNCA

Column: elife-74338-fig1-data3.xlsx-Hct116_Full_Enrichr_Output-Unnamed_120
Genes (10): KRT19, CUEDC1, ZNF860, TCAP, SEMA3E, ZNF804A, NRG2, SH3TC2, GAB2, ARNT2

Column: elife-74338-fig1-data3.xlsx-Hct116_Full_Enrichr_Output-Unnamed_121
Genes (10): RAB26, ZNF100, BCAR1, COL7A1, LAMB1, RAPGEF3, TANK, UPK3B, MACC1, ADRA2B

Column: elife-74338-fig1-data3.xlsx-Hct116_Full_Enrichr_Output-Unnamed_122
Genes (9): RBKS, FMO4, TEX19, TCAP, ARNT2, IRX4, SSTR5, HDAC9, FAM184A

Column: elife-74338-fig1-data3.xlsx-Hct116_Full_Enrichr_Output-Unnamed_123
Genes (9): SLC7A2, CLMN, BCAR1, TTC39A, OTUB2, ANO1, SSTR5, PDX1, IRX4

Column: elife-74338-fig1-data3.xlsx-Hct116_Full_Enrichr_Output-Unnamed_124
Genes (8): MN1, PDX1, GRHL1, SLC4A7, ARL4C, KRT80, FGD4, SH3TC1

Column: elife-74338-fig1-data3.xlsx-Hct116_Full_Enrichr_Output-Unnamed_125
Genes (8): GRHL1, KITLG, F8, RBM47, LIMA1, UCP3, VCAN, MEIS3

Column: elife-74338-fig1-data3.xlsx-Hct116_Full_Enrichr_Output-Unnamed_126
Genes (8): GPC1, SLC47A1, SH3BGRL, ZEB1, MEIS3, KLF5, CLDN15, GRHL2

Column: elife-74338-fig1-data3.xlsx-Hct116_Full_Enrichr_Output-Unnamed_127
Genes (8): MEIS2, SPATC1, GRHL2, TNXB, CLDN15, MICALL1, CLMP, NFIA

Column: elife-74338-fig1-data3.xlsx-Hct116_Full_Enrichr_Output-Unnamed_128
Genes (8): MEIS2, EFHC1, LRP1, VEPH1, KLF2, NRIP1, ADSS1, RAB24

Column: elife-74338-fig1-data3.xlsx-Hct116_Full_Enrichr_Output-Unnamed_129
Genes (8): SEMA3B, AHRR, KLF8, FLNC, SPP1, SARDH, KLF2, HCLS1

Column: elife-74338-fig1-data3.xlsx-Hct116_Full_Enrichr_Output-Unnamed_130
Genes (8): SUSD3, ACSBG1, RAB19, KLF8, SLC5A11, SMTNL2, DDTL, KLF7

Column: elife-74338-fig1-data3.xlsx-Hct116_Full_Enrichr_Output-Unnamed_131
Genes (8): SGK1, RAPGEF3, PRICKLE1, KLF5, RNF141, KLF7, MYBPH, PDLIM5

Column: elife-74338-fig1-data3.xlsx-Hct116_Full_Enrichr_Output-Unnamed_132
Genes (8): KRT13, RAPGEF3, WASF3, NFIA, MALT1, TJP2, KLF5, KRT81

Column: elife-74338-fig1-data3.xlsx-Hct116_Full_Enrichr_Output-Unnamed_133
Genes (7): SMAGP, FOSB, FSTL3, NFIA, KLK11, RBM47, OTUB2

Column: elife-74338-fig1-data3.xlsx-Hct116_Full_Enrichr_Output-Unnamed_134
Genes (6): TNXB, NUBPL, FOSB, CAMK1, TYMP, BAIAP3

Column: elife-74338-fig1-data3.xlsx-Hct116_Full_Enrichr_Output-Unnamed_135
Genes (5): FRK, RAB26, LRP1, CLCN7, MACC1

Column: elife-74338-fig1-data3.xlsx-Hct116_Full_Enrichr_Output-Unnamed_137
Genes (5): CXCR4, MBOAT1, KRT19, MGAT5B, SEMA3G

Column: elife-74338-fig1-data3.xlsx-Hct116_Full_Enrichr_Output-Unnamed_138
Genes (5): TTC9, GPC1, PRICKLE1, LRG1, NEDD9

Column: elife-74338-fig1-data3.xlsx-Hct116_Full_Enrichr_Output-Unnamed_139
Genes (5): ELAPOR1, MALT1, SLC4A8, CXCR4, NUDT8

Column: elife-74338-fig1-data3.xlsx-Hct116_Full_Enrichr_Output-Unnamed_140
Genes (5): KLF5, DENND3, HSF4, FSTL3, KRT16

Column: elife-74338-fig1-data3.xlsx-Hct116_Full_Enrichr_Output-Unnamed_141
Genes (5): TYMP, CLCN4, PRICKLE1, SPOCK1, DLC1

Column: elife-74338-fig1-data3.xlsx-Hct116_Full_Enrichr_Output-Unnamed_142
Genes (5): ZNF214, SNCG, NFIA, BEGAIN, FSTL3

Column: elife-74338-fig1-data3.xlsx-Hct116_Full_Enrichr_Output-Unnamed_143
Genes (5): EPS8L2, BCAR1, RAB26, VEPH1, TYMP

Column: elife-74338-fig1-data3.xlsx-Hct116_Full_Enrichr_Output-Unnamed_144
Genes (5): FLNC, NEDD4, SNTB1, BEGAIN, CAMK2N1

Column: elife-74338-fig1-data2.xlsx-Sheet1-Gene_name
Caption: expression analysis, hierarchical clustering, and Enrichr analysis are provided as Figure 1—source data 1, **Figure 1—source data 2**  Hierarchical cluster output file.This Excel file includes genes that belong to each cluster in the hierarchical cluster analysis
Genes (433): BAIAP3, KAZALD1, DHRS2, ITGBL1, CMTM1, PDE4D, SERPINA5, IFIT2, CBX7, ALPK2, ZC2HC1C, BIRC3, EFHC1, PHEX, BCAM, SPATA31H1, RIPOR3, PLA2G4D, CALB2, HCN4, SNN, GLI4, SSC5D, KLHDC7B, CAVIN2, LPAR1, CAMK2N1, SLFN12, SLC39A1, GRIN2C, FLOT1, CD226, DDTL, SERINC2, ALDH8A1, EFNA5, PABIR1, RGS5, NEK6, RSKR, NTF4, EPHX1, KLK6, FGF19, PPP1R1B, FAM228B, EGFL7, HMCN1, AKT3, PLXNB1, TEX14, ADSS1, CHST6, SMPD3, RP1L1, LAMA4, RAPGEF3, FLT3, NUSAP1, KLK8, PRR15L, RAB24, TMTC1, SSTR5, ZNF648, MESP2, SMC1B, PGGHG, NOL4L, RASGRF1, HLA-DPA1, F2R, ASIC3, CTSH, IDUA, ZBTB18, DLX1, GP1BA, CD82, CD70, PRKAA2, PDE2A, SNCG, KCTD12, CEL, SLC16A6, EID2B, CEP164, BLACAT1, LCN2, ATAT1, MUC4, NLRC5, RASSF8, UCP3, TCAP, BST2, OPN3, DYSF, RBM34, ZNF214, PPM1H, MEX3B, TNFRSF13C, IL1RAP, KCTD7, ADAMTS17, FHAD1, MTSS2, MAB21L4, KIF21B, SPMIP1, LURAP1, CLDN15, LHX4, SPRY1, RSRP1, CBARP, HECW1, ZNF302, HCLS1, CCDC78, MGAT5B, COL7A1, ELAPOR1, PRR19, ENO2, SCN2A, NLRP6, FBXL8, CIITA, ACSBG1, GNMT, MAGEC2, GGT5, C14orf132, TMEM151A, DNM1, TRPM8, ABCG2, CHST4, OR51I1, CHST15, CFAP44, HEG1, UNC13D, MAMDC2, KRT36, BDKRB2, NEBL, SPATC1, TEX19, ATP6V0A4, DLC1, THBS1, SLC47A1, GCNT2, NINL, AK7, DISP3, TMEM74, TRIB2, INPP4B, LIN7B, HS3ST3B1, GPR135, TNFSF4, LGALS9, FAM184A, TBCE, RRAD, ADORA1, IRAG1, CAPN12, SVEP1, GPAT2, B3GNT3, KLK5, MUC19, TGFB2, MB, TP53I3, NRBP2, BMP4, STC1, RTN1, PCSK5, CYSRT1, EEIG1, OGFRL1, PADI3, KCNIP3, ADAMTSL4, ARHGAP24, HLA-DRB5, FAT2, TNFAIP2, TAS2R4, RGS9BP, ITGB2, SLC5A11, HPD, MOK, AKR1B10, SIPA1L3, SPOCK1, VAMP1, DOC2A, PLXNB3, MGAM, SACK1A, ZNF488, NEDD9, PADI1, ANKRD2, IGFBP3, SLC1A3, CXCR4, TBX3, SLC27A1, IQGAP2, TSPAN1, HSD17B1, ITGA1, CAPN5, MYBPH, ISYNA1, ABLIM2, SCN3B, SLC13A4, ZNF33B, SLC2A6, HLA-DPB1, SEMA3B, N4BP2L1, SYTL2, MPZ, NUAK2, VWA7, C2orf68, SEMA3A, CLMB, SLC5A3, SECTM1, HEXIM2, ABCA2, GAS1, CATSPER1, TNFRSF11A, TMEM37, RASSF4, SAMD15, SERINC5, ADRA2B, RYR2, MYH3, ALOX12, KSR1, DENND6B, PEAR1, ADAMTS7, DENND3, MYRF, YJEFN3, LRP1, ROR1, CPT1B, CARNS1, CD33, MAMSTR, ALDH3A2, ADAMTS16, KLK7, STARD9, KCNH8, DENND5B, TNXB, XDH, RBKS, RIMS2, SLC25A45, CLDN9, MBP, RUNX2, BEGAIN, ACBD4, KLK10, HLA-DRA, OTUB2, MLLT11, STKLD1, PALD1, FOXRED2, NRG2, GAL3ST1, SH2D6, DTX1, PIGZ, TACSTD2, TMC5, ABCA1, FLNC, FTL, SYBU, SNTB1, EPS8, SORCS2, HSPB8, RHBDL1, IZUMO4, F8, NCAM1, KCNQ5, ZNF589, KRT20, PPP1R3E, CLCN7, PADI2, GPR155, SOX6, FAM229A, STXBP6, SCART1, TGOLN2, SCUBE1, MNS1, KCNK6, HSF4, AQP11, CFAP96, ASPHD1, GAB2, FGF13, UPP1, CIMAP1B, SLC26A7, PCDH12, SHC2, KLK11, SYNE3, FBXL13, IFFO2, VCAN, SRCIN1, CLDN2, CORO6, MEIOSIN, C2orf92, VWA5A, MAP1B, IFT70A, C17orf113, AQP3, ALDH3B1, SPNS3, MAST4, BCAR1, DNAH12, ZCCHC12, DCT, SPDYC, S1PR5, ANK1, TENM3, ATP8A1, APOBEC3G, S100A2, ALDH1L1, SAMD14, CD74, FMN1, TIAM2, CSMD3, KRTAP2-3, VMAC, SCG2, KRT35, SLC44A5, OR51B5, SKIDA1, APBB3, SPON1, GNG11, PCDHAC2, SLC46A3, XRCC4, HLA-DOA, DOCK6, ASPDH, NFE2, ENO3, PIK3R1, ACADVL, UPK3B, KRT16, RBM47, PEG10, CYBB, PRSS22, SOBP, TRIM22, OPLAH, APOBEC3D, AK5, PLEKHS1, CCDC159, LTBP2, SH3RF2, RTTN, SAMD12, DOCK4, ZBED11, SH3TC1, ST6GALNAC3, EDA2R, HLA-DRB1, RAB26, OSR1, FOXJ1, NMB, APOBEC3H, IQCN, SSC4D, CXCL8, PRF1, NANOS1, ZNF789, ATP8B3, PBX1, KIRREL2, ZNF747, TFEB, SPARC

Column: elife-74338-fig1-data2.xlsx-Sheet1-Gene_name_1
Genes (299): PDLIM5, TMEM117, CCDC71L, ABHD10, FOXL1, STN1, HOXA13, GLT8D2, NAV3, PHLDA1, ARHGAP26, GAL, TC2N, LRP11, ADAM19, ZNF426, SMAGP, PXDN, CLSPN, MACC1, BTC, FGD4, PRRG4, TGFB1, CRYBG1, CNTNAP3, PCDHAC1, IRS1, GNG4, TMEM92, MDGA1, CPEB4, FBXO16, ZNF320, CORO2B, GOLGA7B, ZNF600, EXTL3, PARP8, HSD17B7, ZNF440, TSPAN18, USP40, STK17B, ZC4H2, COBLL1, MYO10, CHPF, ZNF567, FKBP1B, NEK3, FMO4, ZNF845, EREG, GLI1, LIPG, MET, DHCR24, MALL, NAP1L1, MCOLN2, CPM, GREB1L, ZNF134, ZNF83, PUS7, TLNRD1, HDAC9, BSPRY, PAPSS2, BMI1, IGF2R, ZFYVE28, PTPRG, PLEKHG2, P4HA3, NTSR1, PRSS3, JPH1, DLG4, ZFP14, MAPK8IP2, PON3, EVPL, GCOM1, KIAA0040, MYO6, TFCP2L1, SUSD3, SATB2, RTN4RL1, ZNF804A, PLTP, SAMD13, BMAL2, SLC9B2, SMAD7, LYL1, C1QL4, CHST7, ACAT2, HMGCR, SLC16A9, NAB1, CNTNAP3B, ZC3H13, TSPAN14, KATNAL1, IL18, GAS6, UNC13A, FBN3, LGALSL, GNAQ, RASSF2, TMC7, USP33, BHLHA15, IGF2BP2, CSRP2, TSPAN5, JAK2, CILP2, RO60, EHBP1, HIVEP2, MPZL3, RBM20, MEIS3, TMOD2, BDH2, PRR36, REEP1, ACSL1, SCARA3, RUNDC3B, RAET1E, AMIGO2, SACK1B, PKIB, VIPR1, REEP2, GFPT2, ZNF254, DNAJC12, TGIF1, ZDHHC17, BMERB1, TESC, CRYBG2, CDA, CACNB4, IFTAP, HTR1B, LTK, ADAMTS2, IRX4, CLCN4, AREG, ZNF44, FZD3, SPMIP4, NOSIP, ATP6V1C2, ZNF888, KANK1, C21orf91, GPD1, CYP4F12, EML1, SPATS2, EPHX4, PCYT2, CHERP, MSMO1, CAMK1, SERTAD4, SLC2A3, GLRX2, SERPING1, B3GALT5, ITPRID2, ECM1, B3GNT5, SH2D3A, AKAP12, FLVCR2, HMGCS1, FNIP2, ITGB8, SORT1, FOXP1, FUT8, ANKIB1, CLIC3, INAVA, CRACD, ZNF516, OSBPL8, TNS1, OBSL1, TMEM158, GREB1, FAR2, KRT222, EPHA1, C4orf33, GALNT5, CCDC69, SLC37A2, ANXA9, ACP7, SC5D, RAB15, IL4R, ZNF566, STAMBPL1, LAMB1, NEDD4L, SLC37A1, ZNF724, ADGRB2, TFPI, CHN1, WASF3, PPARG, ZNF701, SLC4A3, DMBX1, PPM1K, ARGLU1, AKAP7, ARHGEF25, RBPMS, KLF8, PDLIM1, CASD1, SAMD9, LPAR5, NT5E, ZFP30, ADGRD2, STARD13, EZR, TPM4, SLC2A1, MAT1A, TMEM198, RSPO4, INSYN1, GRID1, RBM24, SARDH, PTPN13, RBP1, ENC1, CNTN1, GJC1, EIF2A, AURKAIP1, PTPRN2, IQCJ-SCHIP1, ZNF607, ZSWIM5, NKX6-1, CEMIP, PALM3, TUBA1A, RGCC, PLEK2, ZNF136, PPP2R5A, ARC, SQLE, EFNB2, DES, LIMA1, RAG1, RBPMS2, EMB, SHROOM3, SH3BGRL, PKIA, RASA3, GDA, TEAD2, CCNE2, FIBCD1, SLCO3A1, SPTB, ATP6V1B2, FAAH2, RHBDL3, FDFT1, PDE4B, PTPRM, FOXC1, LARGE1, KCNH3

Column: elife-74338-fig1-data2.xlsx-Sheet1-Gene_name_2
Genes (378): IL18R1, NR3C2, CECR2, LETM2, ATF7IP, AKAP3, PLS1, ID2, KCND3, EPHB3, MYC, LYPD6B, AZI2, SH3BP5, APOLD1, DYRK4, BBS10, ZNF117, TRIM9, SAMD11, MEF2C, TMEM125, HOXA1, OVOL1, PLCH2, USP18, TRIM15, DTNA, LINGO1, UCHL5, ATP8B1, SLC15A1, BMP6, ST14, PIGH, RNASEL, SYT1, ACOX2, C2CD4C, LIN7A, PREX1, DDX60L, INO80C, HPCAL4, PHF21A, MBOAT1, PAX9, TBC1D23, NYNRIN, PSD2, MMAA, NKD2, FDXACB1, ZNF91, NEDD4, JUP, FXR2, SLC7A2, LIPH, MYOM2, DUSP6, ANXA10, HRH1, PLXDC1, GFY, ABHD17C, MYH15, TLR6, IGF2, ILDR2, LRIG1, GRHL1, ITGA9, DUSP19, PWWP3B, AP1M2, PDE3B, LNX1, PLPPR4, SHOC1, S100A14, SPIRE1, BTBD8, P2RX7, GXYLT2, TJP2, KNOP1, WNT10A, SASH1, TMEM121, MTAP, NLRP1, NAP1L5, SMIM3, ACOXL, PHLDA2, FAM124A, EPHA4, BEND6, RGS17, ATP2C2, RNF223, FRRS1, PRKD3, SLC16A7, NTN1, FCGBP, ASPH, PITPNC1, PUDP, UBE2E1, KLF15, MEIS2, FHOD3, TIMP3, CMTM3, CYB5R2, WDR72, DRC12, PLEKHF2, GLCCI1, EIF4E3, PBX3, SYDE2, PRAME, PROS1, RGS2, ZNF30, TRABD2A, PDX1, ZNF573, CYB5B, MXD1, PXK, MCCC1, OXCT1, CACNA1D, EEA1, PLEKHA6, RADIL, FHDC1, ADPRH, GRHL2, ZNF84, MAP4K1, HMGA2, TMT1A, NFIA, ZNF85, NKX2-8, CAV1, KSR2, HNF4G, LIPE, ZNF675, ACAA1, TCEA3, BHLHE41, DGKD, LONRF2, CACNA1G, MGLL, SLC4A8, SYNPO2, TMEM45A, FOXP2, CCDC68, PLA2G4A, TGFBR3, ACOT11, CHRD, TMEM171, TRERF1, ERRFI1, HIP1, VANGL2, ZNF711, SLC7A8, STAC3, ARHGAP31, ESRP1, KCNF1, CDIP1, DACT1, C1orf210, KLF7, S100A16, PHKA1, BICDL2, EAF2, DYNC1I2, ANTXR2, KLF10, VGF, SERPINE1, PIP4P2, NRP2, SMAD9, NR5A2, ZNF239, KPNA5, PRKACB, DPEP1, PCDH19, GABRG2, CYP4F3, STON2, RAB19, ATL1, ARL14EPL, SELL, NRIP1, EDNRA, JCAD, TTC9, HS3ST1, ODAD2, TLR1, BAMBI, CHMP2B, DDX60, ZNF100, MEGF9, WSB2, SMIM30, ATG4C, CLMP, EGR3, IGSF9, SLC25A48, NGEF, SLC4A7, SELENOP, TMEM62, TPK1, XYLB, ALDH1L2, SPRY4, MAOB, CGNL1, DUSP16, KITLG, LGR4, SCN3A, IL20RA, DPP4, ATG16L1, SUN3, FNBP1, LGALS3, GATA3, CNTNAP2, VDR, MRAP2, BDH1, ARHGAP44, IL12A, BDNF, RHOBTB3, MKX, SCML1, MFGE8, HKDC1, PABIR3, CRYM, ZNF525, LTBP1, TRIM10, IL17RE, TMCC2, KLF5, CDH1, NOVA2, CFL2, KBTBD11, HNF1B, VEPH1, FGGY, JHY, FAM229B, PPP1R1A, TRPM6, RRAGD, KALRN, RNF141, TUBA4A, SLC16A10, PCDH1, SEMA3E, NAT1, HMGN5, SP110, APBB1, CPOX, SEC24D, HSH2D, SLC45A4, ZNF860, SNCA, BCO2, RAPH1, TRNP1, GALNT3, LAMC2, PRDM16, CDCP1, SYNE1, PHTF2, XYLT1, ANK3, JUNB, ACSL5, OLFM1, TMCC3, ST3GAL5, DDN, ARNT2, PKP2, STYK1, FRK, SYK, SULT1C2, CUTC, SAT1, BAZ2B, EXOC6, SQOR, MUC3A, DOC2B, ANKRD22, GEMIN5, ARG2, TTC39A, L3MBTL3, CGREF1, PITX2, TANK, PTGS2, NR2F1, ACSM3, HERC6, ABAT, GRIP2, ACAA2, KRCC1, IFI27L2, NUBPL, TMEM98, C6orf141, ZNF708, PLEKHA4, ELFN2, MAML3, UFSP2, HK2, FAM8A1, WNT6, CCNB3, ZNF608, MYB, GPR39, PLIN3, CAV2, CARD10, PRKCQ, CPLANE2, CLGN, DNAH6, GCNT3, IGF2BP3, RHOBTB1, COMMD8, BEND7, ARHGAP40, MISP, ZNF816, TRHDE, NAB2

Column: elife-74338-fig1-data2.xlsx-Sheet1-Gene_name_3
Genes (275): ARL4D, HEXD, ZNF217, TYMP, RRM2B, HEXIM1, TGM2, ARAP2, NOXA1, PRSS33, ARSJ, GDF15, ASAP1, PLLP, PTGES3L, CELSR3, GPC1, H2BC21, DCUN1D3, ERFE, SHROOM2, DDIT4L, CLDN3, ITGA2, NUPR1, LIX1L, FAM43A, CYP1B1, SEMA3C, MN1, BTBD19, MYO15B, NBEA, POPDC1, ABHD8, MICALL1, RNPEPL1, PIP5KL1, NWD2, KLHL35, ADAMTS14, HYAL3, ULK4, SH3TC2, GPR179, SUSD2, CCDC9B, PPFIBP1, TNS3, BEST3, ARSG, EDN1, ASB1, KCNQ1, STPG4, NEURL1B, KLHDC8B, GRIN2B, LYNX1, DCST2, ABCD1, MXD4, SYCE1L, NATD1, KRT80, PRSS23, CNGA1, SH2B3, CNPY4, IER5, PHLDB2, MYL2, PHYHIP, CATSPERG, FGF18, LFNG, LMTK1, ABHD14A, AHNAK2, ZEB1, PARP10, YBX2, CDHR3, FDXR, H3C6, BTG2, YPEL3, ABTB3, UCN2, FZD9, ANKRD33B, LYRM1, CD99L2, HOXB5, APOBEC3B, PMEPA1, FHL1, CRIM1, PHLDA3, NINJ1, RPS27L, CCDC92, PLPP6, EPS8L2, STK25, SEMA3G, KCNMB4, INKA2, BBC3, MALT1, PALS1, GLIS3, NOTCH1, JAK3, FBXO2, DNAH3, S100A3, B4GAT1, KRT7, SYDE1, INPP5D, NRG1, MDM2, NWD1, RCBTB2, KRT13, NT5DC4, KCNC4, LMO2, EEF1AKMT3, CLMN, FRMD3, LOXL4, MELTF, HOXB3, HS6ST3, MT1F, DYNC2H1, HOXB7, CTNNAL1, SH3BP4, HES2, SKAP1, CAPS, INCA1, DDB2, PDGFC, RHEBL1, SYNM, PRX, DUSP28, LRG1, MT1X, TNFRSF10C, ADRB2, SP5, SMIM29, HSPG2, PPP1R3F, NES, DDIT4, HOXB9, TNFSF9, GATA2, AK4, SLC6A9, TP53INP1, CEACAM1, WNT7A, APLP1, SCNN1D, FNDC10, KRT15, KRT86, KRT19, ACAP1, SHLD3, DENND2B, CD22, FBLN1, HOXB6, COL17A1, ACER2, FN3K, EPX, VIM, HSD11B1L, EVA1C, KRT81, RND3, AHRR, SMTNL2, HACD1, ZNF280C, SCARF1, EHF, C19orf81, ARL4C, PLPP3, CYP1A1, CUEDC1, APOBEC3C, GRPR, SHC3, GADD45B, AXIN2, COL18A1, NUDT8, WNT9A, PLEKHA2, NECTIN4, IFIT3, PSMB10, EXD3, CD58, NFKBIA, CDH22, ANKMY1, PLAC8, CYP24A1, ZMAT3, MTERF4, PRRT1, RASIP1, PDGFB, D2HGDH, PLK2, SULF2, KANK3, ZNF224, PTPRK, CAMK1D, MAN1A1, SLC39A11, AHR, FADS2, KRT32, SLC26A1, FSTL3, SLC2A9, PCOLCE, SLC5A1, SERPINF2, C22orf23, SEMA7A, ORAI2, AMOTL2, TTC3, NPTXR, DCLK1, ANO1, ANGPT4, TINAGL1, THSD4, APOBEC3F, SERPINA1, ABHD14B, LOXL2, FUZ, PRICKLE1, FUCA1, SYTL5, ST6GALNAC5, PLD1, CLIP3, IKBIP, HHAT, TMEM80, WNT11, SYTL3, MTMR7, FLYWCH1, GAA, NR3C1, THEM6

Column: elife-74338-fig1-data2.xlsx-Sheet1-Gene_name_4
Genes (188): KLF2, LHFPL6, FARS2, BRMS1, PIK3R3, EPN3, BOP1, ZFR, OFD1, UACA, CCT6A, NHLRC2, IL1R1, SMAD6, CYRIA, GASK1A, RNF152, MAGI1, ZNF780B, GPR15, ARID5B, ERMP1, ZNF133, CD163L1, PLXNA2, DACT3, PODXL2, CRNKL1, CYTH4, NUBP2, SPTSSB, TMT1B, ARHGAP18, SNX5, SPACA6, PET117, ICAM1, SEMA6A, ACTL8, KIF24, LMCD1, OSMR, SAAL1, GK, FBXO8, SNRNP35, SPP1, CCN3, NAV2, BFSP1, ZDHHC21, SLC6A20, CA8, RASSF6, MYO7A, RRBP1, IFIH1, CSRNP3, FABP6, EMC3, PTGS1, ISM1, CASP10, KLK13, ZNF620, MKKS, ZNF467, ARID4A, HOXA3, CMSS1, RALGAPA2, SLC9A1, NECTIN3, TRPV6, ITGB1BP2, OVOL2, HTR7, GASK1B, PROM2, RBBP8NL, CPVL, KIF16B, ESF1, DCLRE1A, PRSS51, NDUFAF5, SULT1A2, EPG5, CA2, RPP40, THRB, KRT23, GPRIN3, SNRPB2, RGS16, DAPK1, ZHX1, PAG1, FOS, TTC22, EGR2, POLR3F, BLM, CDKN1C, PLCL2, ARHGDIB, SEC23B, SDR16C5, HECTD2, PRRT2, ZFP36, LYRM4, KLHL13, SATB1, DUSP1, ZNF680, GTF3C4, IER2, FUBP3, SKIC3, RERG, BCL11A, CSRNP1, NLRP11, TLL1, KAT2B, HNF4A, ANKEF1, SMIM26, DNAH2, TWIST1, KAT14, MYRIP, TIMM9, ZMAT1, EBF2, DUSP2, ARL1, FBXO4, ANGPTL4, CNTLN, EGR1, CYP2J2, TNNC1, BCL11B, TOP2B, NETO2, CALCRL, PALLD, LRP1B, GALNT14, ARRDC4, SRD5A3, DTD1, GABRE, RAB3A, SLC71A1, MAL2, NR4A1, TRPV2, MGME1, SYT13, SCAMP2, DKK1, CAPN6, MBNL3, DUSP5, GOT1, TASP1, CMPK2, NREP, JAKMIP2, SLX4IP, DSTN, ARRDC3, RBBP9, ITPKB, ABCC2, TTPA, S100A5, NAA20, ABCB10, HOMER2, GPR19, FOSB, DPYSL3, TNKS2, ABCA5

Column: elife-74338-fig1-data2.xlsx-Sheet1-Gene_name_5
Genes (164): VSNL1, HDAC4, PLEKHG4B, TMX4, FAS, RASSF1, INSIG1, SLC52A3, TM4SF18, RIOX1, FAM110A, MSRB3, LRRC37B, SHLD1, COL12A1, AOPEP, LURAP1L, PRSS12, LAMA3, TMEM74B, RINL, H2AC6, C20orf96, SRXN1, RBMS2, SESN1, AMN, ANO10, PAQR8, CA12, ATXN1, SLCO1B3, ZNF365, GBX2, FASTKD5, ATOH8, SHANK2, TMEM139, NOTUM, FGF9, ARK2C, HOXB4, CDKN1A, TSPAN13, GPCPD1, PRR15, FSD1, TMEM255B, ZNF546, UBE2H, COL9A3, HYAL1, HOXB8, EMP1, MB21D2, COBL, ETS1, NHSL1, ITPA, SNPH, UBE2F, SLC4A11, ZNF416, BCL2, CDK6, GLI2, PSMF1, MICAL2, MAGEB17, TMEM200A, CCSER1, TBC1D20, PCED1A, RGS20, TRIB3, UBOX5, DEGS2, PARP3, SOX12, TIPARP, SAMD4A, ULK2, MCM8, GRAMD2A, CRLS1, L1CAM, PTPRA, ZNF385A, FEZ1, ARHGAP42, CAMK2D, IRS2, SLC35F3, PLCXD2, RAMP1, AGPAT5, ZBED2, EXO5, FGFBP1, FN1, ABCG1, SIPA1L2, MAML2, PLSCR4, ST8SIA6, KLHDC7A, IFI35, WASHC2A, PKDREJ, RNF43, ZNF396, HES6, LZTS3, ABLIM3, FBLIM1, MGAM2, TNFSF18, TCN1, FOXQ1, DDRGK1, MRPS26, SOX8, ANO4, PTCHD4, TSC22D1, ANGPT2, SGK1, CSNK2A1, KCNB1, KLK1, ZFP36L1, SRPX2, COL13A1, CRPPA, F3, CSPG5, PLCB1, DAP, WNT3A, PYCR2, EBF4, RBCK1, ZFAT, FMNL3, CD96, TNIK, FERMT1, DRAXIN, MED10, CRLF1, MYLK4, SLC1A4, NSFL1C, ALDH1A3, MSH6, FKBP1A, CCN2, DRD1, MLPH, MACF1, ACTA2, ZCCHC3, WNT16, MTUS1
